Paper: PMC2361901
Source: Rummagene, which extracts columns of genes from supplementary tables. Genes are given as human symbols even where the study used another organism, and not in the table's order.

Column: 92-6602460a.nxml--Unnamed_2
Caption: clones were obtained. Sequencing analysis showed that the 52 clones represented 30 distinct antigens (**Table 1**)  Genes cloned from hepatocellular carcinoma by SEREXH factor 1B factorAATC5BAZ2BHDAC2SR140 proteinSFRS2IPRNPC2Sorting nexin 9RPS8CDC37HSPCAPSMD1ATP5G2PSMA7SPRY2PINCHMIFRIPXGalectin 8Galectin 4PIBF1Transgelin 2KIAA0379Melanoma-associated antigenHCA58FAPP2HIMAP4CAGE
Genes (20): SCAF11, PSMD1, SERPINA1, CDC37, PSMA7, HSP90AA1, MIF, DDX53, SPRY2, HDAC2, RUFY3, RBM39, RPS8, C5, BAZ2B, PLEKHA8, ATP5MC2, PIBF1, LIMS1, PHF20
